Paper: PMC11003072
Source: Rummagene, which extracts columns of genes from supplementary tables. Genes are given as human symbols even where the study used another organism, and not in the table's order.

Column: 12014_2024_9479_MOESM3_ESM.xlsx-Cytohubba_analysis-Hub_node
Genes (81): COL16A1, FBN1, POSTN, HPGDS, MMP7, GRIA2, ITGB2, FOLR2, MMP2, ST3GAL6, ITGAM, COL1A2, P2RY12, CLCN3, BMI1, FGF2, EPCAM, ELN, SERPINF1, MFAP5, KRTAP13-4, SERPINA4, IQSEC1, FAM20A, FASN, ODAPH, SOD1, IL18, S100A4, FMOD, STXBP5L, LILRB4, COL6A3, CXCL12, CD14, CLIP3, VAV1, H2AC20, KAT7, ARPC1B, MAP2K7, BGN, SORT1, WWOX, CXCL13, NTRK3, MAP3K5, CXCL5, COL6A2, TIMP1, PDGFRB, CDH5, CCND1, PLA2G2A, KIF5C, CTSK, CDKN2A, COL6A1, KRTAP3-1, SARNP, MAP2, HAT1, CEP135, BCL2, CNTNAP1, ITGB6, MFAP4, IRS2, HSPB2, LUM, POLR2I, COL14A1, CSPG4, TNXB, CTSD, EPHB4, PTPRC, RND2, KRTAP19-5, CD53, DCN
